Paper: PMC2885749
Gene lists read by software from the paper's tables and supplementary files (Rummagene). Names were converted to human gene symbols, whatever the organism studied; row order is not kept.

Column: 1847.nxml--Strain
Caption: ****  Phenotypes of strains expressing TolCΔ2–22SDSRAM1330S1S7S14S15S24S27S29S31
Genes (7): SDS, RPS24, HTR1E, RPS15, RPS27, RPS29, PSMD1
